Paper: PMC7197166
Gene lists read by software from the paper's tables and supplementary files (Rummagene). Names were converted to human gene symbols, whatever the organism studied; row order is not kept.

Column: 40659_2020_285_MOESM1_ESM.docx-0-Gene
Caption: In order to explore the apoptotic gene expression pattern after the transfection of miRNA-**1**  Additional file 1. The relative gene expression analysis of apoptosis related genes
Genes (68): APAF1 ATM BABAM2 BAG1 BAG3 BAG4 BAK1 BAX BCL10 BCL2 BCL2A1 BCL2L11 BCL2L2 BFAR BIK BIRC3 BIRC5 BOK CASP1 CASP10 CASP2 CASP3 CASP4 CASP5 CASP6 CASP7 CASP8 CASP8AP2 CD40 CD70 CHEK1 CIDEA CIDEB CRADD DAPK2 DFFA DFFB FADD FASLG GADD45A HRK LTA LTBR MCL1 NOD1 RIPK2 RPA3 TANK TNF TNFRSF10A TNFRSF10B TNFRSF10C TNFRSF10D TNFRSF11B TNFRSF1A TNFRSF21 TNFRSF8 TNFRSF9 TNFSF10 TNFSF13 TNFSF15 TNFSF4 TNFSF8 TP53 TP63 TRAF3 TRAF5 TRAF6
